Paper: PMC12257844
Source: Rummagene, which extracts columns of genes from supplementary tables. Genes are given as human symbols even where the study used another organism, and not in the table's order.

Column: 12920_2025_Article_2178.nxml-Table_1-Mutated_Gene
Genes (14): ALMS1, ATP6V1B1, BSND, COL4A3, COL4A5, EYA1, GATA3, GLA, KCNJ10, MYH9, SALL1, SIX1, SIX5, SLC26A4

Column: 12920_2025_2178_MOESM1_ESM.docx-0-ABCA12
Genes (54): ALOX12B, ARID1A, ASXL1, BBS10, BCS1L, BUB3, CDC42, CHD7, COL4A3, COX10, CYP11B2, DLST, EBP, ERCC6, FANCE, FBN1, FLCN, GABRD, GNAS, HBB, HNF1B, IFT27, JMJD1C, KCNQ1, LEMD3, LRP2, MAX, MKKS, MT-CYB, NDUFA1, NDUFB10, NDUFS4, NIPAL4, NRAS, PALB2, PEX11B, PEX6, PIGO, POLR3A, PROKR2, PYCR2, RECQL4, RPS26, SDHA, SETBP1, SLC26A4, SMC1A, SOX4, SUFU, TBX22, TMEM216, TTR, WDR11, YAP1

Column: 12920_2025_2178_MOESM1_ESM.docx-0-ABCC8
Genes (54): ALOXE3, ARID1B, ATN1, BBS12, BMP4, C1QBP, CDH23, CHST14, COL4A4, COX14, DACT1, DMP1, EDNRB, ERCC8, FANCF, FGF8, FLII, GBA1, GP1BA, HDAC4, HNF4A, IL17RD, KAT6B, KIAA0753, LETM1, LRP4, MCTP2, MKS1, MT-ND1, NDUFA11, NDUFB11, NDUFS6, NIPBL, NSD2, PAX2, PEX12, PEX7, PIGT, POR, PRPS1, RAB23, REST, RRM2B, SDHAF2, SETD5, SLC29A3, SMC3, SOX9, SURF1, TCTN3, TMEM67, TXNL4A, WFS1, ZFP57

Column: 12920_2025_2178_MOESM1_ESM.docx-0-ACSL4
Genes (53): AMER1, ARL3, ATP6V0A4, BBS2, BRAF, CACNA1D, CDK5RAP2, CISD2, COL4A5, COX20, DCC, DNAJC21, EHMT1, EYA1, FANCG, FGFR2, FLNA, GCK, GP1BB, HDAC8, HS6ST1, INS, KCNAB2, KIF1B, LHX1, LRP5, MDH2, MLXIPL, MT-ND2, NDUFA6, NDUFB3, NDUFS7, NLRP3, NSUN2, PAX6, PEX16, PGAP2, PIGV, POU3F4, PRTN3, RAB3GAP2, RET, SALL1, SDHB, SF3B4, SLC35A2, SNAI2, SPECC1L, TACO1, TELO2, TP63, UBE2T, WNT5A

Column: 12920_2025_2178_MOESM1_ESM.docx-0-ACTB
Genes (54): AMMECR1, ARL6, ATRX, BBS4, BRCA1, CCBE1, CDKL5, CLCNKA, COLEC11, COX6B1, DCDC2, DNASE1L3, ELN, FAM149B1, FANCI, FGFR3, FLRT3, GDF6, GRIP1, HESX1, HSD17B4, IQCB1, KCNE5, KIF7, LIG4, LZTFL1, MECP2, MRPS22, MT-ND3, MYD88, NDUFAF1, NDUFB8, NDUFS8, NOTCH2, NTNG1, PBX1, PEX19, PGM3, PIK3C2A, PPP1R15B, PTEN, RAD21, RFC2, SALL4, SDHC, SGPL1, SLITRK6, SNAP29, SPRY4, TBCK, TGM1, TPRKB, UFD1, WT1

Column: 12920_2025_2178_MOESM1_ESM.docx-0-ADAMTS3
Genes (53): ANTXR1, ARNT2, B3GLCT, BBS5, BRCA2, CCDC141, CEP290, CLCNKB, COMT, COX8A, DCHS1, DPF2, ENPP1, FAM20C, FANCL, FH, FOXI1, GDNF, GSN, HGD, IQSEC2, KCNH1, KITLG, LIMK1, MAD2L2, MEOX1, MT-ATP6, MT-ND4, MYH9, NDUFAF2, NDUFB9, NDUFV1, NOTCH3, NUBPL, PDGFRB, PEX2, PHYH, PIK3CA, PQBP1, PTH1R, RAD51, RFWD3, SC5D, SDHD, SHANK3, SLX4, SNRPB, SRCAP, TBL1XR1, THOC6, TRIP13, USF3, XPNPEP3

Column: 12920_2025_2178_MOESM1_ESM.docx-0-ADAT3
Genes (54): APC, ARVCF, BAZ1B, BBS7, BRIP1, CCDC28B, CEP57, CLIP2, COQ2, CSPP1, DHCR7, DSE, EPAS1, FANCB, FANCM, FIBP, FRAS1, GLA, GTF2I, HIRA, IARS1, ITGA2, KCNJ10, KMT2A, LMNA, MAFB, MET, MT-CO1, MT-ND5, NAA10, NDUFAF3, NDUFS1, NDUFV2, NPHP1, NUP107, PET100, PEX26, PIEZO2, PLAGL1, PRDM16, PTPN22, RAD51C, RMND1, SCO1, SEC23B, SIX1, SMARCA4, SON, SRY, TBL2, TIMMDC1, TRNT1, USP9X, XRCC2

Column: 12920_2025_2178_MOESM1_ESM.docx-0-AFF4
Genes (54): APC2, ARX, BBIP1, BBS9, BSND, CCND1, CFAP418, COA8, COQ6, CTLA4, DHDDS, DVL1, EPG5, FANCC, FAS, FIG4, G6PC3, GLI3, GTF2IRD1, HLA-DPA1, IFT140, ITGA2B, KCNJ11, KMT2D, LMNB2, MAP3K7, MICOS13, MT-CO2, MT-ND6, NARS2, NDUFAF4, NDUFS2, NEK1, NPM1, NXN, PEX1, PEX3, PIGA, PNPLA6, PRKAR1A, PUF60, RAF1, RPGRIP1, SCO2, SEC24C, SLC12A3, SMARCB1, SOX10, STAT3, TBX1, TMEM126B, TRRAP, VAC14, XRCC4

Column: 12920_2025_2178_MOESM1_ESM.docx-0-AHI1
Genes (54): ARHGDIA, ASPM, BBS1, BCOR, BUB1, CD151, CHD4, COG1, COQ7, CTNNB1, DHODH, DVL3, ERCC4, FANCD2, FAT4, FKTN, GABBR2, GLIS3, HAAO, HLA-DPB1, IFT172, ITGB3, KCNJ5, KYNU, LMX1B, MASP1, MITF, MT-CO3, MTRR, NBN, NDUFAF5, NDUFS3, NELFA, NR5A1, OFD1, PEX10, PEX5, PIGL, POGZ, PRMT7, PUS3, RBM10, RPL11, SDCCAG8, SEMA3E, SLC25A11, SMARCC2, SOX11, STXBP1, TBX15, TMEM127, TTC8, VHL, XYLT2
